Paper: PMC6759955
Source: Rummagene, which extracts columns of genes from supplementary tables. Genes are given as human symbols even where the study used another organism, and not in the table's order.

Column: fpsyt-10-00626.nxml--Gene
Caption: associated with addiction severity among Chinese OUD patients (115). These findings are outlined in **Table 1**  Polymorphisms associated with OUD in the opioid system and molecular imaging correlatesOPRM1OPRD1OPRK1PDYNOPRL1
Genes (5): OPRL1, OPRD1, OPRK1, OPRM1, PDYN
